Paper: PMC10300109
Gene lists read by software from the paper's tables and supplementary files (Rummagene). Names were converted to human gene symbols, whatever the organism studied; row order is not kept.

Column: 41419_2023_5897_MOESM2_ESM.docx-0-qPCR
Caption: to block and permeabilize the samples overnight. We incubated samples with anti-CD31 (BioLegend Cat# 10**2**)  Table S2
Genes (10): ALDOA, CFP, CX3CR1, GPI, HES1, HEY1, IL6, MSR1, PGK1, PKM
